Gene lists read by software from the paper's tables and supplementary files (Rummagene). Names were converted to human gene symbols, whatever the organism studied; row order is not kept.

Genes (25): CCNC, CDK8, MED10, MED11, MED13, MED14, MED15, MED16, MED17, MED18, MED19, MED20, MED21, MED22, MED23, MED24, MED26, MED27, MED28, MED30, MED31, MED4, MED7, MED8, MED9
Column: ars.2020.8121.nxml--Arabidopsis_thaliana
Caption: comparing the Mediator-subunit composition of yeast and mammals with that of plants (Fig. 6; **Table 2**)  Subunits of the Mediator Complex in Plants, Humans, and YeastAT3G21350HGNC:19971HGNC:32687HGNC:2375HGNC:25944HGNC:29600HGNC:16840HGNC:11477HGNC:24628HGNC:23032n.e.HGNC:17903HGNC:2378HGNC:25487HGNC:28760HGNC:11473HGNC:24260AT1G11760HGNC:2377HGNC:22963HGNC:2370HGNC:14248HGNC:17556HGNC:2372AT4G00450HGNC:22474HGNC:1779HGNC:1581AT1G25540HGNC:2376

Paper: PMC8060724
